Gene lists read by software from the paper's tables and supplementary files (Rummagene). Names were converted to human gene symbols, whatever the organism studied; row order is not kept.

Genes (263): AARSD1, ABCA5, ABCA7, ABCB8, ACACA, ACTMAP, ADGRB2, AMPD2, ANKRD54, ANO8, AP1G2, AP2M1, APLP2, ARHGEF2, ARHGEF25, ARHGEF7, ARIH2, ARVCF, ASAP3, ATAT1, ATG2A, ATG9A, ATRIP, ATXN7L2, AURKB, BACC1, BAZ1A, BAZ2B, BCAT2, BCLAF1, BCLAF3, BCOR, BMP1, C1orf52, CARF, CCAR1, CCNF, CDC25C, CDCA3, CDK5RAP2, CELSR3, CENPO, CFAP70, CHD3, CLK2, CLK3, CLK4, CLSTN1, COL13A1, COL25A1, CORO7, CPNE7, CREBBP, CTTN, CTU2, CUX1, DAAM1, DBR1, DDB2, DENND2C, DEPDC5, DGCR6L, DGKH, DIAPH1, DNASE1, DNM2, DNMT3A, DOLPP1, DOP1A, EFHD2, EGFL7, EGFLAM, ENGASE, ENO3, ENTREP3, ERBB2, FAM135A, FAM13B, FAM193B, FBRS, FIBP, FKBP7, FLAD1, FLNB, FOXM1, FPGS, FUZ, GADD45A, GATAD2A, GBF1, GIT2, GMIP, GPCPD1, GPR176, GRAMD1A, GRIPAP1, GRK2, GRK6, GZF1, HAGH, HCFC2, HDAC5, HDAC6, HDAC7, HOOK2, HSPG2, IFFO2, IFT122, IFT140, IFT88, IL11RA, IL17RC, ILK, INPP5B, INPP5J, ISOC2, ITGA5, ITPRID2, IVD, KDM5A, KIF13A, KIF18B, LAMP2, LIG1, LIMCH1, LOXL2, LPIN2, LTBP4, MADD, MAP7D1, MAPKBP1, MED16, METTL25B, MFSD12, MGA, MINDY3, MINK1, MLLT10, MORN1, MTMR10, MYEF2, MYOM2, NAA40, NAB2, NCOR2, NDST2, NFS1, NICN1, NPHP3, NSMF, NUDT14, NUMA1, NUMB, NVL, OXCT1, PALM2AKAP2, PARP6, PCBP4, PCNX3, PDK1, PER1, PEX19, PHF1, PICALM, PIEZO1, PLA2G6, PLAGL1, PLEC, PLEKHG3, PLEKHH3, PLEKHM2, PPP1R10, PPP2R5D, PPT2, PRR14, PRR3, PRRC2B, PTPN23, PTPN4, R3HDM4, RAD52, RAPGEF6, RAPGEFL1, RBCK1, RBM10, RBM42, RBM6, RBMS2, RELCH, REPIN1, RESF1, RHOU, RNF14, RNF144A, RNF150, RPRD2, RRBP1, RSRP1, RTEL1, SAT1, SCAMP3, SELENBP1, SETD5, SF1, SFI1, SGSM3, SH3BP2, SHC1, SLC22A17, SLC25A20, SLC25A35, SLC29A2, SMTN, SRRT, SRSF7, ST7, STAC3, STRADA, SUGP2, SUN2, SUPT20H, TANC2, TBC1D22B, TBC1D23, TBCD, TEDC2, TMEM129, TMEM234, TMUB2, TNK2, TNNT1, TOE1, TPCN2, TRAK2, TRAPPC6A, TRIM35, TRIP6, TSR1, TTLL5, TUBGCP6, TUFT1, UBQLN4, UBR1, VPS13D, VPS33B, WASF3, WDR90, YJEFN3, YPEL3, ZBTB17, ZC3H4, ZKSCAN4, ZMIZ2, ZNF205, ZNF207, ZNF217, ZNF384, ZNF451, ZNF512, ZNF517, ZNF598, ZNF821, ZUP1
Column: 41467_2020_16853_MOESM10_ESM.xlsx-Figure_4-C

Genes (9): ADD3, CASK, CCNL1, CD44, DDX17, MYCBP2, RELA, ROBO1, SEC31B
Column: 41467_2020_16853_MOESM10_ESM.xlsx-Figure_S2-C

Paper: PMC7298006
